Paper: PMC4331940
Source: Rummagene, which extracts columns of genes from supplementary tables. Genes are given as human symbols even where the study used another organism, and not in the table's order.

Column: 2093-6966-v15-n03-019.nxml--Gene_Symbol
Caption: To confirm the correlation between galectin-**3**  Top 50 up-regulated genes in SNU-C5, compared to SNU-769BSLCO1B3PIWIL1EMP1LST-3TM12LOC729642TGFBIFLNASLCO1B1HIST1H3FCALB2INPP4BEREGANXA1DCBLD2SEMA3AS100A11WWC2TMEPAITGFB2TNS4AREGZNF532LOC653110AHNAK2FXYD5LAMC2LIF7A5ALDH1A3CLIP4HIST1H4DLAMB3ECHDC1LOC89944HLA-CSLC4A11TIMP1OGFRL1PRNPHLA-BMIPOL1STS-1LOC727738TM4SF1F3CLDN1GPR110
Genes (42): FXYD5, TGFB2, ECHDC1, TM4SF1, SEMA3A, F3, WWC2, CALB2, EMP1, CLIP4, SLCO1B3-SLCO1B7, ANXA1, LAMC2, AREG, H4C4, SLC4A11, H3C7, TIMP1, CLDN1, DCBLD2, PRNP, ZNF532, ALDH1A3, UBASH3B, SLCO1B1, SLCO1B3, HLA-C, LAMB3, MIPOL1, OGFRL1, AHNAK2, TNS4, INPP4B, LIF, HLA-B, PMEPA1, FLNA, ADGRF1, EREG, TGFBI, S100A11, PIWIL1
